Paper: PMC11558956
Source: Rummagene, which extracts columns of genes from supplementary tables. Genes are given as human symbols even where the study used another organism, and not in the table's order.

Column: EO-24-0029.nxml-Table_5-Gene_LPV_PV_identified_in
Genes (15): BRCA1, CDKN2A, CHEK2, MAX, MUTYH, NF1, RET, SDHA, SDHAF2, SDHB, SDHC, SDHD, SPINK1, VHL, WRN
